Paper: PMC4935976
Gene lists read by software from the paper's tables and supplementary files (Rummagene). Names were converted to human gene symbols, whatever the organism studied; row order is not kept.

Column: ncomms11997.nxml--Gene_name
Caption: and U4/U6, U5 and tri-snRNP proteins plus hPrp4 kinase, CBP80 and ASR2B (Fig. 2, **Table 1**)  Summary of abundant proteins detected in pre-B complexes by 2D gel electrophoresisSNRPBSNRNP70SNRPASNRPA1SNRPB2SF3A1SF3A2SF3A3SF3B1SF3B2SF3B3SF3B4PRPF8SNRNP200EFTUD2PRPF6DDX23SNRNP40PRPF3PRPF31PRPF4SART1USP39RBM42PRPF4BSRRTNCBP1
Genes (27): SNRPA SNRPA1 PRPF4 PRPF8 DDX23 PRPF31 SF3B1 SNRNP200 SNRNP40 SF3B4 RBM42 SF3A2 SNRPB SF3B2 SNRNP70 SART1 SF3A1 SNRPB2 NCBP1 PRPF6 PRP4K SRRT EFTUD2 SF3B3 USP39 PRPF3 SF3A3
